Gene lists read by software from the paper's tables and supplementary files (Rummagene). Names were converted to human gene symbols, whatever the organism studied; row order is not kept.

Genes (5): SENP2, SENP7, SENP5, SENP3, SENP6
Column: BCRI2012-875148.nxml--Species
Caption: with hyperactive SUMO-specific proteases known as SUSPs or SENPs [2, 5] (Figure 2 and **Table 1**)  SUMO/Sentrin specific proteases. SUSPs/SENPs implications and functions. Adapted from Wilkinson and Henley, 2010 [3]S. cerevisiaeUpl2MammalsSENP2SENP3SENP5SENP6SENP7

Genes (76): LMNA, ACIN1, POLR1G, SEC22B, PSMD12, SYMPK, MKI67, SF3B1, KHDRBS1, NHP2, RBM12B, GLYR1, THOC1, CANX, ZNF800, ADAR, PNN, ZBTB9, BCLAF1, MAP4, TRIM33, ZNF451, KDM2B, YLPM1, BRD4, ZBTB2, FOSL2, GEMIN5, ANXA5, MYO1B, KRT5, SUMO1, ZMYM1, NUMA1, PML, RBM25, ARID4B, ZMYM4, HNRNPUL1, TOP2A, AHNAK, CCAR1, RANGAP1, GTF2I, SNRPD2, RSF1, HNRNPC, SAFB2, ZBTB1, SLK, ZMYND8, TCOF1, TRIM24, ZNF280C, VASP, ZBTB21, SART1, TOP1, CAVIN1, FLNA, ACTB, SAP18, HNRNPM, STAT1, PARP1, NAB1, RLF, FNBP4, ERBIN, PBRM1, HMGN5, IFI16, SUMO2, RREB1, RANBP2, ZBTB38
Column: 875148.f6.xls-Matic-Supplementary_table_3_Databases_of_sumoylated_peptides_used_in_this_work; 875148.f4.xls-Matic-Gene_Names
Caption: Click here for additional data file

Genes (960): ETS1, SNRNP70, FLI1, PRKDC, KHSRP, JAGN1, BRD7, VDAC1, NNT, NOL6, PPP1R10, SF3B1, VCP, SLC3A2, ZNF76, ALDH1A2, HNRNPK, ATP2A2, ACTB, IPO9, HSD17B12, GHITM, ARG1, STAU1, ZBTB38, TP73, SAFB, LEMD2, MTA2, KRT1, TFAP2C, IGF1R, FUBP1, NAB1, SSR4, PDIA4, KCNA5, HM13, UBE2K, KRT82, TAF12, HSPA1B, ZNF226, HSPD1, RPSA, DDX50, TRA2A, WT1, HNRNPA3, RERE, CDK12, KLF8, H4C11, UTP18, RPS18, CPSF3, ZNF148, RRP12, SLC25A6, TECR, KRT13, TUBB4A, KARS1, H4C12, TRIP12, EIF4A1, PTPN1, ATP5F1C, RPL6, RPS16, RPL7, H4C15, GAPDH, HIPK2, MYH9, MTDH, SMARCE1, NOP56, MRC2, DRG1, NUP155, ELK3, PUM3, HSFX1, PDS5A, CFLAR, CDK5RAP2, FYTTD1, EIF2S1, TMX1, ETV4, ANP32B, DSG1, UBAC2, HDAC4, NR5A2, AP3D1, LMNB2, ANXA2, ZNF777, NUP210, PGR, MEF2A, ZNF687, AHNAK2, HSPA1A, RFX1, ADH5, RNF111, HSPA8, DSP, MBD1, PDCD11, NKRF, ANXA5, GTPBP4, NCOA3, EEF2, KPRP, RUVBL1, LARP7, UBTF, NR3C1, CHD2, NOM1, DNTTIP2, DLD, KRT19, MLEC, GMPS, AXIN1, YY1, UBE2I, ZXDC, SAFB2, SPTAN1, YAP1, RXRA, SF3B4, SMC4, KRT9, IGF2BP1, GPI, MCM3, XPO1, GTF2I, PRP4K, NANS, SLC39A7, CCT8, FANCD2, BLVRA, NFATC1, CORO1C, SETD2, CYCS, BRPF1, ZNF37A, ZBTB1, SOX10, AHSA1, DLAT, NOC3L, BRD4, H2BC11, POP1, NOP14, ZNF221, FDPS, SP100, RIF1, CAND1, GART, HSP90B1, SEC11A, H4C9, ZNF326, PBRM1, HNRNPM, BRD8, IARS1, PAPOLA, MSN, XPC, TUBB2A, PSMD2, ILF3, CCT5, NHP2, SUMO2, TUBA1A, TRPS1, RPL5, DAPK3, ZBTB7A, HK1, DDX3X, ZIC2, EFTUD2, CYC1, PPARA, LDHB, KRT81, CLTC, NDUFA9, DYRK1A, AKR1C3, U2AF2, GCM1, ACADM, ACLY, IMMT, BMS1, SEL1L, SREBF2, TUBB6, ITPR3, SEC63, DARS2, TUBA1B, JUN, PSMD12, STAT3, TNPO3, MAML1, MAP4, RPL13A, OSTC, SND1, CTCF, NRDC, RSL1D1, MAFA, CENPI, STAT1, H2AC15, LRPPRC, AMOT, YWHAZ, SLC1A2, NCAPD2, ZBTB5, EPAS1, RRM2, ZNF280C, FANCI, RGPD4, GPATCH8, PREB, MDH2, NUP107, SART1, HSPA9, KRT84, CBLL1, MACROH2A1, PYCR1, NR1H3, PGK1, PLAGL2, RALY, NUP93, RRP1B, KRT14, SHMT1, SMAD4, PML, AARS1, ABCD3, FOSL2, CDK2, VHL, MSH6, HDGF, H4C14, CHD4, ETV6, SDHA, NDUFB3, PROX1, ARID2, NOL11, TP53BP1, TP53, KTN1, KLF3, KRT31, H2AC16, KMT2E, KRT79, LRCH1, SOD1, CHD8, KRT5, ATXN1, POLD3, ERC2, BCAP31, ELK1, MYB, CEBPE, TNPO1, LETM1, PLRG1, PSMC1, SEC61B, HNRNPUL1, ABCB7, ZNF646, DHX30, RPS7, NOP58, LRRC59, ATP2B4, SON, AUTS2, TRIM33, ZNF644, MCM6, DDOST, KRT75, PKP1, NSDHL, ZIC3, RBBP4, TMEM209, SPTBN1, CAVIN1, UBB, XRN2, PKLR, CBS, ZMYM2, NFKBIA, TFRC, SUMO1, GLE1, RAB1A, MIA3, MAPKAPK2, SLC30A7, ZFPM1, CDCA8, DDB1, NUMA1, NOLC1, FLNA, TFIP11, BLM, AKR1C1, SLC27A2, CCT6A, FUS, SMC3, FOXL2, IKBKE, ZBTB4, IFT172, MAF, SACM1L, MACROH2A2, KDM2B, STIM1, RGPD5, ERBIN, PRPF31, HIF1A, MYO1B, HRNR, SLC25A12, BPTF, WIZ, SREBF1, XPO7, ACTC1, CENPC, UBA52, ZNF202, DNMT1, EXOSC10, TUBB4B, MSH2, ALDH3A2, ALDOC, CLCC1, ACSL3, PGRMC1, CEBPB, CCNL1, USP39, TEX10, SP3, ZNF711, CBX4, CPEB4, EIF2AK2, SNCA, H4C8, G6PD, SRP68, H1-2, KRT72, DGKE, RACK1, RORA, SMC1A, SRP72, SP1, VIRMA, MYOCD, CACHD1, SRF, ARID3A, PABPC1, GSK3B, SNRNP200, TOP2B, VASP, DHCR7, STX18, NR3C2, ACAT2, AP2B1, SLTM, SMPD4, NMT1, BAX, VAPB, FSCN1, ABTB3, CYFIP1, ESRRG, ATIC, SATB2, DDX1, DDX5, H2BC3, PPAT, WDR33, TUFM, SLC39A6, CPOX, MCM5, CANX, TOPORS, ARCN1, H1-5, H2AZ1, PSMD1, NCBP1, TSC22D1, CREB1, BRI3BP, PHB2, SNIP1, RPL18A, NIN, NRIP1, UPF1, XRCC4, NCLN, NCOA2, STT3A, SSB, SRPRB, KRT7, ELP1, TOP2A, TMEM43, DCD, RGPD8, ZNF609, WDR3, YEATS2, APEX1, PAICS, HTT, NFE2, IKBKG, SLK, PHIP, ZMYM4, DDX23, ARID1B, MRTFA, MPP1, PDS5B, BMP2K, CA2, ACTG1, PNP, TPR, ELMOD2, FARSA, TAF5, HACD2, HSF4, ZNF800, RPL15, FNBP4, KRT10, ZNF768, RUVBL2, TNKS, MCM4, H2AC8, RBM25, IRF1, RBM28, COPA, KPNB1, TUBB2B, DHRS7B, LNPK, TLN1, KRT8, EEF1D, KRT3, FBRS, EEF1A1, WARS1, KRT6B, GEMIN5, PLAG1, RPL18, H2AC11, H1-3, LBR, PRMT5, ERLIN1, ELF4, DDX17, TBX22, SNRPD2, PWP2, WRN, PDE4A, DYNC1H1, SOX6, HNRNPF, TCERG1, SAP130, RPS6, URB1, ZBTB16, DNMT3A, MDM4, RPL26L1, RPS27A, MDC1, SRPK1, DARS1, RPL12, MEF2C, SYNCRIP, SATB1, TUBB, DNM1L, AHNAK, CS, H4C13, EPRS1, ARID5B, HAND1, HSP90AA1, CCNT2, LEMD3, HNRNPL, TOP1, FOXF2, PSMC6, STAG2, POU5F1, PSMD3, RNPEP, ACADVL, NACA, MCM2, UTP14A, H4C3, TMX3, RCOR1, PRPF8, ZNF451, BEND3, H4C2, TMCO1, YARS1, CCT4, GNAI1, DHFR, KCNK1, FN3K, H4C1, ZBTB9, ZNF319, RANBP2, PRPF40A, NUP160, BAZ1B, H2AC4, HSPA5, ATP5F1B, YY2, DHX9, HNRNPR, KAT5, RREB1, CKB, RGPD3, MAGEB2, EP300, PA2G4, HNRNPA0, PPARG, RPL7A, HSF1, H2AC17, TCP1, FERMT3, ZMYND8, PLCB3, USP25, RPS3A, CAPN2, ZNF462, MKI67, KDM5A, CAPZA1, NOC4L, SLC25A3, TYMS, KRT17, SGPL1, FOXJ3, RAB2A, SSRP1, ZNF146, RCC2, NUP205, HSF2, RLF, CCAR2, RPL13, ATF7, H2AC13, SUMO4, ZMPSTE24, TMPO, LMNA, CAMLG, TRA2B, HNRNPDL, TRIM28, HNRNPUL2, ENO1, ATP1B3, FARSB, EMD, RNF2, PCBP1, TRAP1, WDR77, DDX21, CASP2, ATXN7, GDPD1, H2AZ2, SMARCA5, TP63, SMARCC2, PKM, PABPC4, AR, SPEN, POU3F3, SRPRA, CEBPD, XBP1, RARA, SART3, HNRNPA1, H3C13, LDHA, SERPINB1, PMFBP1, IMPDH2, RPL14, VDAC3, CCAR1, FASN, NDC1, VDAC2, TIMM50, GLYR1, NPM1, SAP18, NUP188, EMC3, ZBTB21, MATR3, HMBS, ZMYM1, XPO5, HNRNPH3, VIM, UBC, RDH11, DDX42, NUCLEOLIN, SKIL, RPL17, LARS1, AUP1, GATAD2B, FAM241A, CALML5, GATAD2A, UTP4, PRMT1, NARS1, RPS3, RBMX, PES1, LPCAT1, LMAN2, RGPD6, ADPGK, PNN, RBM14, KRT76, TALDO1, PRDX1, NFKB2, DHX38, APP, IGF2BP3, NUFIP2, ATP5F1A, H4C5, ANAPC4, MYH10, FAM76B, DDX18, RANGAP1, SUMO3, FMO2, STAT5A, PRPF3, H3C14, BOP1, PARK7, ARID4B, ATXN2, CCT7, CKAP2L, RPL3, PTBP1, MAFG, MDH1, LMNB1, CREB5, H2AC25, RPN1, EIF5B, HNRNPC, SFPQ, ZNF234, LPCAT2, FOS, STT3B, SPATA16, SLC25A5, POLR1G, NKD2, DSC1, TMEM214, HNRNPD, ILF2, FOXG1, USO1, DKC1, GANAB, FEN1, GCN1, MYBBP1A, BRCA1, ORC5, PPIA, ACTN4, PIK3C2A, ANAPC1, PPP1CC, C1orf35, YLPM1, SMC2, EBNA1BP2, HSPA4, PARP1, H4C6, ETV5, RPL27A, SUN2, PPP1CB, P4HA1, ESR1, RBM39, RPL22, KRT78, PIAS4, SENP1, DYRK4, DLX2, FTSJ3, TCOF1, HSP90AB1, ABCF1, HNRNPU, PRPF6, RAB10, ZEB2, NONO, HACD3, RPS2, TBX1, PFN1, VCL, RAN, WDR75, ZBTB2, HBZ, SSR3, TRIM24, KRT2, HMGN5, IFI16, KRT6C, RAD52, CCT2, IRF2, ESYT1, DHX15, GTF3C3, PCBP2, PSAT1, CDX2, PPP1CA, TDG, TAF2, ATP6V0D1, PSMF1, SCCPDH, RSF1, UBA2, ALB, HIC1, RB1, PDIA3, CNMD, BACH2, ANXA1, CCT3, HADHA, CAPZB, PDGFC, NRL, OTX1, GATA1, PCNA, MYO18A, FBL, HSPH1, VAPA, CDIPT, ALDOA, MDM2, CLCN7, TKT, CSE1L, USP14, POU3F2, PHF6, H4C4, ACIN1, SIRT1, TMEM33, H2BC15, PRPF19, HNRNPA2B1, MAFB, TMEM205, ZNF263, MAP3K1, ATAD3A, HDAC1, KRT6A, DAXX, NUP85, ZNF106, XRCC5, ZC3H14, NR4A2, NCOA1, DDX27, ARL6IP5, ADAR, SF3B3, CTBP1, BMAL1, TBL1XR1, SLC39A10, IQSEC1, PPA1, NR5A1, TIMELESS, NAP1L1, ARID4A, GATA6, NR1H2, FLNC, MORC3, BCLAF1, ATXN2L, S100A9, FAH, CHD1, KHDRBS1, MAZ, ONECUT2, MEF2D, H3C15, FLG2, USP34, ZNF608, REEP5, LRRC47, SALL1, THOC1, H4C16, INTS3, ZNF479, HK2, HNRNPH1, RBM33, AHCY, JUP, RPLP0, EPHX1, ATP1A1, SCAF8, DLGAP3, HOXA9, ASNS, CAP1, RBM12B, RPS8, DNAJC9, SYMPK, TBL1X, SYNE2
Column: 875148.f4.xls-HGNC-HGNC
Caption: Click here for additional data file

Genes (959): AXIN1, GPATCH8, INTS3, CCT5, PDGFC, HRNR, BRD7, ACTN4, NR5A2, WDR75, H3C15, SND1, RBBP4, HSD17B12, SERPINB1, NR1H3, KTN1, MAF, TEX10, SATB2, TUBB6, RBM28, ALDOC, PSMD1, AP2B1, SUMO4, ANAPC1, ACIN1, CDK5RAP2, ZNF319, SUN2, ETV6, PRPF6, NOP58, U2AF2, CDK12, RLF, HNRNPDL, RGPD5, CCAR1, GNAI1, TCP1, IFT172, DNAJC9, MYH10, MAGEB2, AKR1C1, SON, EMC3, KRT76, CDX2, ESR1, PKLR, TBX1, MKI67, FAM76B, HNRNPUL2, HK1, ARID1B, ALDOA, AUP1, CAPZB, XRCC5, DHX15, TAF12, RB1, H4C16, FERMT3, NKD2, SRPRB, NCLN, SAP18, TRIM24, VDAC1, HNRNPD, NR1H2, LEMD3, TUBB4B, FOSL2, EPRS1, PDCD11, TDG, C1orf35, PGR, PPIA, ZNF451, MAPKAPK2, ATXN7, RUVBL2, NPM1, MDM2, SLC3A2, HMGN5, RPS6, DNMT3A, ZNF202, PBRM1, RNPEP, AUTS2, MYO1B, WARS1, ZBTB2, MAML1, SENP1, MACROH2A1, MCM3, TFRC, GLYR1, ACADM, NUP85, IGF2BP3, KRT75, H2BC15, RPL27A, LDHA, FARSA, ALDH1A2, ARID4A, ARID2, FANCD2, H2AC17, PRP4K, RCC2, GEMIN5, HSPA4, ELMOD2, TMEM209, RFX1, NAB1, ETV5, TBL1XR1, CCNT2, APP, SF3B3, UTP18, UBE2I, PKP1, CORO1C, SYNCRIP, KRT1, TAF5, ABTB3, H4C14, MIA3, RPL13A, AHCY, HIC1, CANX, NHP2, SMARCA5, PPP1R10, ATF7, ZIC2, DDX5, DSP, DDX17, LARS1, SEC61B, PKM, NR3C1, CEBPD, UBE2K, RPSA, CREB1, USO1, KRT6B, NR5A1, RPN1, NAP1L1, PMFBP1, CDCA8, CKB, MTDH, SP1, GDPD1, NFATC1, NUP107, CHD1, LMAN2, MCM6, ABCF1, H4C9, THOC1, CHD8, GTPBP4, H4C3, CNMD, FN3K, SAFB2, H2AZ1, SMAD4, HNRNPA1, FOXL2, SYMPK, PRKDC, JUN, ZBTB16, UPF1, PLRG1, G6PD, USP25, SF3B4, ALB, H4C12, HNRNPH3, RPS2, KLF8, FUS, RARA, PRPF31, ZNF146, CAMLG, ONECUT2, IKBKE, H3C13, ESRRG, TMCO1, FOXJ3, CEBPB, VIRMA, RNF111, VAPA, HSP90B1, OTX1, WIZ, VDAC3, PRPF19, KLF3, DRG1, BMS1, XPO7, PWP2, YLPM1, HSPA9, PTBP1, DDX23, HNRNPC, POLD3, SNCA, MSN, SRPK1, PARK7, RSL1D1, KPNB1, UBA52, SRP72, JUP, PCBP2, ZBTB9, DDX21, PPP1CB, EXOSC10, HSPD1, RAD52, H3C14, HSPA1A, SPEN, FLI1, NARS1, H4C2, RPL13, ZIC3, UBB, ANAPC4, NUP188, STIM1, PHB2, S100A9, STT3B, RALY, BMAL1, CYFIP1, RERE, FNBP4, XPC, CCT7, DARS2, YEATS2, SEC63, RANGAP1, KRT5, ZMYM1, ACSL3, CENPC, H4C6, LPCAT1, DSG1, TAF2, VASP, CASP2, BRD4, KHDRBS1, RRM2, BLM, ZNF462, USP34, ATP2B4, RGPD3, CALML5, TRIM28, CAVIN1, GATAD2A, CSE1L, ATP5F1A, PPP1CC, YAP1, TOPORS, PTPN1, LRCH1, SART1, MYH9, KRT19, ZNF76, HSP90AB1, ALDH3A2, ILF3, RPS3A, ZNF711, ZBTB7A, JAGN1, CEBPE, KRT10, ZNF609, DHX30, LBR, NCOA1, CPOX, P4HA1, MAFG, NKRF, XPO5, SPTBN1, ZNF221, ZNF646, DARS1, H4C15, CBS, NDC1, KRT9, H4C8, CCT3, CLTC, MYO18A, RPL14, MAFA, KHSRP, PPARG, PES1, ZMYND8, RPLP0, FASN, H2AC8, TECR, HNRNPR, DYRK1A, ZNF263, TALDO1, SRF, GART, DSC1, MYB, SSR3, IMPDH2, MAZ, AKR1C3, ELP1, EMD, CFLAR, HADHA, NCAPD2, DHRS7B, DHX9, RSF1, CAPZA1, MEF2A, GAPDH, SCCPDH, PDE4A, CDK2, ZEB2, ZNF644, PPA1, ACAT2, PDS5B, ATP2A2, ATIC, RANBP2, CCT8, DDX50, RBMX, SKIL, NUFIP2, SCAF8, PDIA4, LDHB, ATAD3A, ZBTB5, ZNF234, DAXX, SSR4, NOC4L, KPRP, ZNF777, CCNL1, TIMM50, FMO2, GCM1, ZNF148, TFAP2C, DDX42, CDIPT, HNRNPM, WDR33, ZMPSTE24, RREB1, HNRNPA2B1, RIF1, RPL26L1, PNP, ERBIN, KCNA5, PHIP, TLN1, TMX1, TUBB4A, CLCN7, DDX27, IRF1, CPEB4, FSCN1, CCT4, ANP32B, HSF4, WDR3, RRP1B, SPTAN1, KRT7, FUBP1, FEN1, IKBKG, XBP1, RBM39, SLC27A2, ZFPM1, PYCR1, TUBB, NACA, NUMA1, UBA2, EP300, PFN1, H4C13, FLNA, ZNF768, TRAP1, EIF2AK2, SOD1, EFTUD2, H2BC3, TP63, TOP1, H4C11, GPI, MRTFA, SDHA, H2AC15, TMEM33, ELF4, RPL12, URB1, EEF1A1, TBX22, PLCB3, VCL, PRMT5, CLCC1, GANAB, EBNA1BP2, PCBP1, NUP205, HNRNPUL1, UTP14A, PPP1CA, CTCF, PGRMC1, FLG2, ZNF479, TP73, HMBS, SRPRA, H1-5, SNRPD2, BOP1, GCN1, H4C5, BCLAF1, TCERG1, NUP93, SHMT1, STAT3, TRPS1, HNRNPL, ETV4, MYOCD, TMEM205, PROX1, STAG2, DDX3X, RPL3, GMPS, RGPD8, H4C4, STAT1, RPL18A, H4C1, DNM1L, EEF1D, SFPQ, KRT8, MDC1, WRN, SLC25A6, H2AC13, DLX2, TUBA1A, CCT2, PGK1, NUP210, BRPF1, GSK3B, CYC1, BMP2K, H1-3, MATR3, LRRC59, TMX3, MCM4, IFI16, FBRS, UBC, RBM33, PABPC1, RPL18, DHX38, ZC3H14, SNRNP200, HSF1, ATP5F1B, PIK3C2A, ABCB7, FTSJ3, HACD3, KMT2E, ZNF687, MCM2, KAT5, FOXG1, KRT84, ETS1, ESYT1, BEND3, TNPO3, KRT81, RRP12, HK2, GTF3C3, FAH, DKC1, CBX4, TNKS, MPP1, LARP7, RXRA, TCOF1, POP1, TMEM43, TP53BP1, LPCAT2, TOP2A, DCD, PABPC4, RCOR1, CAND1, EIF5B, APEX1, CA2, KRT14, ERC2, ARG1, DLD, ACTG1, H2AC16, HM13, SREBF2, EIF2S1, MRC2, RPL7, LMNB2, DAPK3, TIMELESS, ATP1B3, TMPO, MEF2C, ARL6IP5, MYBBP1A, PREB, PRMT1, NANS, TRA2B, ADH5, YY1, SSRP1, SOX6, NOC3L, IRF2, ZBTB21, CBLL1, ATXN1, FARSB, PSMD2, SNRNP70, DLAT, MEF2D, CS, KDM2B, RPL7A, MDH2, HNRNPA3, CYCS, FOXF2, FBL, BRI3BP, PRDX1, ATP1A1, HDAC4, STX18, HSPA1B, UTP4, GATAD2B, BRCA1, OSTC, DDX1, IQSEC1, GLE1, FAM241A, SACM1L, MACROH2A2, NUP155, KRT13, ZNF106, XRN2, NRDC, HSF2, ZNF608, AHNAK, NOLC1, SLC39A10, ANXA2, KCNK1, EIF4A1, LETM1, TFIP11, NRL, NRIP1, HAND1, HNRNPF, SEL1L, POU5F1, ACTC1, LNPK, NMT1, SREBF1, PLAG1, LRRC47, EEF2, SNIP1, NR3C2, NOM1, USP39, BAZ1B, NR4A2, RAN, NOP14, TNPO1, SMC3, GATA1, PSMF1, IGF1R, ZNF280C, ZBTB38, RBM14, HTT, HACD2, SEC11A, H2AC25, RPS18, ZNF226, NCBP1, SRP68, IPO9, RPS8, TRA2A, DNTTIP2, ADAR, FLNC, MAP3K1, H2AZ2, XPO1, SUMO3, FYTTD1, RPL15, H1-2, PRPF3, DGKE, PCNA, PSMC1, YY2, ARCN1, COPA, TBL1X, ARID4B, SMC2, KRT17, RNF2, H2BC11, SLK, NCOA3, POLR1G, SF3B1, DNMT1, KRT31, PDS5A, PARP1, DLGAP3, DDX18, TUBB2B, ERLIN1, FOS, PHF6, NDUFA9, KRT6C, CREB5, ANXA5, POU3F2, POU3F3, CKAP2L, HOXA9, ATXN2, RPS7, PPARA, PDIA3, PUM3, RBM25, ACLY, H2AC11, SALL1, SLC30A7, ADPGK, HSP90AA1, SAFB, NUCLEOLIN, HBZ, MBD1, SOX10, HIPK2, KRT6A, RGPD6, NIN, HSPA5, AR, RBM12B, CHD4, LMNA, TP53, SIRT1, CAPN2, DHFR, ZNF800, RPL5, RAB10, AHNAK2, ZNF37A, HSPH1, ZXDC, HSPA8, PIAS4, SUMO2, IARS1, MSH6, DYNC1H1, ZMYM4, ITPR3, CAP1, TUBB2A, SAP130, KRT78, MDH1, SLC25A3, CHD2, NFE2, RAB1A, RPL6, BRD8, SLC25A5, PAICS, GTF2I, MLEC, SMPD4, VCP, EPAS1, RACK1, RPL17, RORA, MCM5, LRPPRC, HNRNPK, NFKBIA, YWHAZ, RPS16, HIF1A, WDR77, MDM4, SATB1, ILF2, RGPD4, PPAT, SETD2, DHCR7, ELK1, NNT, CENPI, SP100, PSMD12, SLC25A12, RPL22, TSC22D1, SYNE2, ZBTB4, TRIP12, EPHX1, GHITM, KRT3, SMC1A, NFKB2, RAB2A, SPATA16, KARS1, PRPF8, SLC39A7, SGPL1, CPSF3, MTA2, AP3D1, STT3A, LMNB1, BACH2, KRT82, HNRNPA0, FANCI, NUP160, SMC4, KRT79, ACTB, ANXA1, DYRK4, NDUFB3, IMMT, TKT, RPS27A, RUVBL1, HDAC1, VIM, NSDHL, ZBTB1, HDGF, AHSA1, UBAC2, PLAGL2, REEP5, BPTF, SP3, TYMS, NOP56, TOP2B, YARS1, NOL11, VDAC2, STAT5A, PRPF40A, ABCD3, PSMC6, PNN, TRIM33, AMOT, ORC5, LEMD2, MAP4, SLTM, XRCC4, TPR, ZNF326, ASNS, SMARCE1, HNRNPU, PML, BCAP31, CTBP1, SUMO1, MAFB, VHL, ATXN2L, DDB1, FDPS, TUFM, SLC39A6, DDOST, RDH11, SART3, SMARCC2, UBTF, NOL6, KRT72, CCT6A, PSMD3, GATA6, VAPB, ELK3, TMEM214, RPS3, KDM5A, USP14, STAU1, BAX, ARID5B, BLVRA, HSFX1, PAPOLA, HNRNPH1, ACADVL, ATP5F1C, WT1, H2AC4, ARID3A, ENO1, KRT2, PA2G4, ATP6V0D1, TUBA1B, IGF2BP1, CACHD1, PSAT1, SSB, MORC3, CCAR2, NCOA2, SLC1A2, NONO, ZMYM2, MSH2
Column: 875148.f4.xls-NR-AARS
Caption: Click here for additional data file

Genes (139): MKI67, ZIC2, ANXA2, IL1A, MSH6, KRT17, STAT3, CA2, DDX3X, SMAD4, CDK2, INHA, UBE2I, FOSL2, EPHX1, MYOD1, TUBB, POU5F1, VASP, GSK3B, PPARA, RPS6, WT1, PPARG, TFAM, ESR1, GART, CEBPA, MCM5, KRT6A, SOX2, FOS, GATA6, NCOA3, PSMF1, GAPDH, THOC1, RRM2, SLC39A6, TOP2B, TUBA1B, HSPA8, HIC1, NANOG, PARK7, JUP, E2F3, WARS1, TYMS, KRT8, MCM2, TRA2A, MAP4, HK2, TFRC, MCM6, SOX3, TOP1, ENO1, PTPN1, IGF1R, PLG, SNCA, KRT5, RARA, CDKN2A, BRCA1, UBC, HSPA4, EPAS1, HNRNPK, S100A9, FANCD2, SREBF1, PLAGL2, TOP2A, IGF2BP3, TP63, MSH2, MCM4, RXRA, CDH1, CDX2, PROX1, AR, KRT9, HOXA9, ANXA1, VIM, NPM1, PARP1, PDIA3, FASN, XPO1, HSP90AA1, E2F1, YWHAZ, RB1, CFLAR, PLA2G7, NR3C1, ALB, PPARGC1A, ANXA5, FOSB, HSPB1, COL4A5, MYC, FLNC, XRCC5, VHL, KITLG, TMPO, FOXG1, MDM2, TFAP2A, CCT6A, EIF2S1, APP, JUN, CBR1, PRDX1, TP73, HIF1A, GATA4, PTTG1, STAT1, TRPS1, DHCR7, KRT1, HDAC1, BAX, PCNA, DNMT1, LDHA, NKX2-5, FOXA1, PKM, XPC
Column: 875148.f9.xls-biomarkers-Supplementary_table_6_Biomarkers_and_potential_drug_targets_found_in_putative_and_real_sumoylated_proteins_using_IPA
Caption: Click here for additional data file

Genes (46): IMPDH2, THRB, COL4A5, TOP1, AHCY, ESR1, CDK2, RXRA, TUBB2B, TYMS, PLA2G7, GSK3B, PML, PARP1, PPIA, PPARA, HDAC4, TUBB2A, PDE4A, HDAC1, APP, HSP90AA1, TUBB, PNP, PPAT, HSP90B1, IGF1R, AR, TUBB4B, TUBB6, RARA, KCNA5, PLG, TOP2A, TOP2B, RRM2, HSP90AB1, THRA, CA2, PPARG, SLC1A2, NR3C1, GART, MAPK14, TUBA1A, FDPS
Column: 875148.f9.xls-drugs-2000-2012_Ingenuity_Systems_Inc_All_rights_reserved
Caption: Click here for additional data file

Genes (821): LEMD3, MAFG, PDE4A, GHITM, CBR1, POU3F3, SREBF1, HACD3, TRIM63, RBM14, BRD2, AR, THRB, HNRNPL, CBX4, HAND1, PLAG1, TFRC, PLG, XPO7, ZBTB16, TMPO, CCT4, H1-3, DNM1L, SAFB2, SOAT1, DARS2, CHD1, ANAPC4, HIF1A, NCBP1, PLAGL1, HSPA9, PGK1, ATP2B4, PRPF31, EN2, CEBPA, XRCC5, CCT5, GAPDH, MEF2D, PPP1R10, ARID4A, KLF8, HNRNPA1, GTF2I, RRM2, KRT9, HSPB2, KRT2, SP3, TRIM33, LDHB, BMAL1, PES1, VAV1, HTT, MDM4, DHCR7, SLC39A6, KRT79, TBL1XR1, DARS1, HSPG2, SOX6, PDGFC, YY1, RBBP4, LDHA, NDC1, MAF, HMBS, IGF2BP3, SUN2, PPP1CC, ATF6, NANOG, FGF8, TRRAP, AP2B1, PA2G4, SAP130, FUBP1, SENP1, ITPR3, HNRNPA2B1, BLM, NKX2-5, SHMT1, EAF2, FLNA, ACADVL, TUBB6, HK1, CA2, KLF13, GATA1, GNAI1, TNPO3, ZMYM2, BRD8, RPS3A, KLF3, CTBP2, FOXJ3, CDIPT, VDAC3, XPO1, MACROH2A1, SSB, SF3B4, TIMM50, HSPA5, RCC2, PPAT, SACM1L, EPHX1, PIAS4, STAT5B, PDIA4, RPL27A, GATA6, POU5F1, KRT7, SPTBN1, CLTC, HNRNPA3, ABCD3, XRCC4, RAB2A, SART3, VIM, RPL18, ELP1, TMEM43, GPI, TBX3, E2F4, RPLP0, HSPH1, PRPF6, POU4F2, DLGAP3, LPCAT2, ELK3, ACSL3, HMGN5, E2F3, IPO9, CTBP1, SLC25A3, CAND1, PSMD10, LMNB1, HNRNPDL, SLC25A5, ENO1, NCOA6, PSMD2, EFTUD2, ANXA1, RPS7, COPA, SART1, RPS8, P4HA1, KRT84, NOP56, TUBA1B, H2AC25, HK2, CNP, CASP2, SOX2, ZBTB5, FANCD2, DAPK3, FOS, TUBB, SMARCC2, UBA2, ETV4, ALB, HNRNPU, VHL, KITLG, STAG2, NANS, KLF5, CCT2, PRPF19, DMRT1, USP39, NFYA, NUP160, SNIP1, NR5A2, PSMD12, ARCN1, DLX2, ILF3, NDUFA9, TUBA1A, NUP155, RERE, MAPK14, PBRM1, MYH9, CEBPE, RPL5, SKIL, ARNT, ZBTB4, NR4A2, PARP1, ZBTB38, ESYT1, CHD8, NOP58, HSP90AB1, SSR4, CCNE2, GSR, POLD3, USP25, PABPC4, ARID2, USP14, BAX, HSP90AA1, KMT2E, HNRNPF, NHP2, CCT8, MCM5, MKI67, HNRNPC, THRA, HADHA, FBLN5, DLD, NRIP1, ABCB7, ATF7, TBL1X, DDX1, DHX9, PREB, HACD2, NKRF, PSMD3, TCF3, SYNE2, PLCB3, GCM1, SNCA, CKB, HIC1, COL4A5, XRN2, UBE2K, LARS1, SRC, PPP1CB, EPAS1, ZMPSTE24, PIK3C2A, BRI3BP, KRT1, FLI1, MAFA, FSCN1, ZFPM1, SLC25A6, ELK1, BRD7, CDK2, ANXA2, GTF3C3, CCNE1, NCAPD2, KHSRP, KARS1, ATP1A1, RPL7, FUS, SP1, HSP90B1, ZNF148, SPEN, ALDH3A2, FOXN4, WT1, INHA, PGRMC1, VDAC1, TCP1, EPRS1, FNBP4, HNRNPD, RDH11, NOLC1, FDPS, WDR33, DDX21, CDK5RAP2, CAVIN1, DDX17, PARK7, TP53BP1, KHDRBS1, NAP1L1, ETV6, EP300, RPL26L1, APP, BUB1B, TP63, RALY, CPOX, TCERG1, PLRG1, TOP2B, TKT, MRC2, PRPF3, ACTC1, CBLL1, IKBKG, RPS3, BCR, CDX2, TRA2A, CDKN2A, SMAD4, RPL14, PRMT1, ARID3A, SERPINB1, GART, TRAP1, MYC, NFKB2, VDAC2, PPARG, CCNT2, ERBIN, TP73, CENPI, SNRNP70, RANBP2, ADAR, TALDO1, IMPDH2, BRD4, REEP5, BCAP31, CYCS, PYCR1, RAB1A, VAPA, EEF2, RPL7A, RBM39, WRN, H1-5, MDM2, GATAD2A, BCLAF1, ACADM, MAFB, SMC2, RPL13A, ACTL6A, MSN, NR1H3, BMP2K, LETM1, TNPO1, PRMT5, E2F1, SNRPD2, ZNF326, SLC25A12, MEF2A, CCT7, CREB1, DLAT, SLC3A2, DDX42, TIMELESS, FEN1, ESR1, CPSF3, EEF1D, SLC27A2, KPNB1, ACIN1, SF3B1, HDAC1, NR3C1, RPL6, ARID4B, RAN, WARS1, ZBTB7A, ATP1B3, CCNL1, DYM, SGPL1, DYNC1H1, USO1, SYMPK, FARSB, DSG1, TNKS, PPIA, DDOST, ILF2, PIK3IP1, MDC1, HNF1B, DMTF1, TUBB4B, ATP2A2, PSAT1, KRT8, SRF, STAT1, UTP4, MBD1, AXIN1, AHNAK, IL1A, PNP, UBTF, DUSP8, PCK2, RORA, ETS1, PRPF8, SATB2, CALML5, RXRA, TRIM24, ZIC2, PKLR, RPL17, RPL22, TBX2, SSRP1, MCM3, ONECUT2, THOC1, RPL3, NR0B1, KCNA5, ETV5, SLC30A3, SRPK1, TFEC, KAT5, EEF2K, NUPR1, ATXN1, ALDOC, MATR3, PTTG1, PDIA3, FOXA1, POLR1G, DDB1, EBNA1BP2, RPL13, TBX1, HOXA9, SATB1, GATAD2B, CENPC, NRL, COPS5, SLC1A2, TFAP2C, MCM6, NR4A1, PML, MYOD1, PKD1, MACROH2A2, PPP1CA, MSH2, SOX3, PHB2, STT3A, HDAC4, POU3F2, KLF2, SOD1, SIRT1, ARID1B, MDH1, SOX18, NR5A1, ARG1, RARA, DNAJC9, GTF2H5, HSD17B12, STIM1, PRPF40A, PPARGC1A, CORO1C, DDX18, ZNF687, AMOT, IRF2, PKP1, RPL12, ATF4, FMO2, FAH, NOC3L, ACAT2, NMT1, FOXF2, NPM1, SSR3, MTA2, HDGF, XPC, GSK3B, BLOC1S6, RB1, RPS2, TUBB2B, VASP, PCBP2, EN1, FBRS, ATN1, KRT6A, HBZ, TPR, WDR77, TCOF1, GANAB, TRIP12, PCNA, MYOCD, NFE2, MCM4, YWHAZ, TOP1, IARS1, HM13, KTN1, ATP5F1A, AARS1, EIF2AK2, DKC1, ACLY, H1-2, CSE1L, RPS16, CEBPD, SMC4, SMARCE1, HSF4, TBX22, SAP18, UBE2I, NFE2L2, PSMD1, JDP2, TUBB2A, ANXA5, PLA2G7, CANX, ACTN4, ATP5F1B, GTPBP4, UPF1, RSL1D1, HSF2, RNF2, CCT6A, VCL, CS, TFAP2A, HSPD1, NUP107, RPL15, HIF3A, LPCAT1, PDCD11, PCBP1, DDX50, SUMO3, HMGA1, PSMC6, HSPA8, SMARCA5, FOSL2, NR0B2, BACH2, PKM, NCOA2, ST3GAL4, JUN, FLNC, ATXN7, PPARGC1B, ZEB2, NR2F2, LMNB2, MYBL2, PLAGL2, ATP5F1C, SAFB, PMFBP1, HSD11B1, OTX1, AHSA1, CLCN7, EIF5B, S100A9, APC, TRIM28, NFKBIA, TAF5, NDRG2, CAP1, CFLAR, ZBTB21, KRT17, MYH10, NAB1, NSDHL, SFPQ, SMC1A, HSPA4, RUVBL2, HIVEP2, NNT, RAB10, CAPZB, ELF4, AHCY, KRT5, HNRNPUL1, PTBP1, PABPC1, SLC30A7, DNMT3A, TRPS1, MAZ, FOXG1, RPS6, SALL1, ACTB, KRT13, TYMS, NECTIN3, RPL18A, SREBF2, SEC11A, PROX1, TFAM, FOSB, NFATC1, DGKE, HNRNPK, PTPN1, IKBKE, TOP2A, RNF111, KRT14, ZNF711, SEL1L, PSMF1, STAU1, DSC1, ESRRG, FBL, EMD, MSH6, PFN1, HSD17B11, STAT3, CCAR1, MAPKAPK2, PAICS, NOL6, BAZ1B, DDX3X, GNL3, NR1H2, SMC3, SYNCRIP, RPSA, SLK, PHIP, SND1, DNMT1, AHR, MYBBP1A, SOX10, REL, E2F2, KRT10, FOXL2, SPTAN1, SMPD4, CHD4, BRCA1, PRP4K, LEMD2, H2AZ1, HIPK2, DROSHA, ASNS, PSMC1, MCM2, ARL6IP5, ATP6V0D1, KDM5A, SRSF2, APEX1, ADPGK, TLN1, MORC3, HSPB1, DYRK1A, USP34, ATIC, EIF4A1, MRTFA, XPO5, ZIC3, TOPORS, FASN, TFCP2, BTF3L4, NCOA3, ALDOA, RPN1, DNAH8, NUMA1, MYB, MAML1, GMPS, CREB5, PTPA, NCOA1, LMNA, DDX5, VCP, KDM2B, CLOCK, TMX1, UBC, SUMO2, ARID5B, CDH1, ZBTB2, TFDP2, FARSA, CBS, MPP1, ACTG1, ZEB1, RACK1, IGF2BP1, FERMT3, BLVRA, PRDX1, CYFIP1, G6PD, PPARA, ANP32B, AP3D1, RCOR1, ALDH1A2, IGF1R, RPS27A, PAPOLA, MAP4, MIA3, PRKDC, RPS18, MLXIPL, MYO1B, ZNF76, ZNF462, NARS1, GATA4, NONO, CYC1, GFI1, CCT3, SNRNP200, IFT172, MEF2C, STAT5A, TSC22D1, JUP, PPA1, RUVBL1, DSP, CNMD, NR1D1, NDUFB3, YARS1, MID1IP1, ATXN2, EIF2S1, DAXX, MAP3K1, CAPN2
Column: 875148.f9.xls-Sheet0-2000-2012_Ingenuity_Systems_Inc_All_rights_reserved
Caption: Click here for additional data file

Paper: PMC3395311
